Paper: PMC9517869
Source: Rummagene, which extracts columns of genes from supplementary tables. Genes are given as human symbols even where the study used another organism, and not in the table's order.

Column: ijerph-19-10501.nxml--Participant_Code
Caption: The 20 participants in the sample were structured according to the configuration presented in **Table 1**  The structure of the researched groupMMVAAAASOMMSDMMOOSADDACSCICORGRDSPRPCC
Genes (11): TEAD1, DMPK, MTR, CS, MID1, NDUFB6, BLOC1S3, TFF2, AQP1, C4A, COX5A
